Paper: PMC3118284
Source: Rummagene, which extracts columns of genes from supplementary tables. Genes are given as human symbols even where the study used another organism, and not in the table's order.

Column: nihms84983.nxml--GeneName
Caption: damage response yeast deletion mutants and the resulting strains screened for sensitivity to GCV. **Table 1**  Sensitivity of Yeast Strains to GancicloviraTOP3SGS1HPR5RAD50RAD51RAD55RAD57RAD54RAD52RAD59RDH54DUN1RAD24DDC1MEC3RAD9RAD17TEL1MUS81MMS4CHD1ASF1MLH1MSH1MSH2PMS1RAD6RAD18RAD5CTF4POL32RAD27DPB3APN1
Genes (17): TOP3A, ATM, RAD54B, MSH2, SHPRH, PMS1, RAD18, MUS81, WDHD1, RAD52, RAD50, MLH1, CHD1, ATRX, RAD9A, RAD17, RAD51
